Paper: PMC12237923
Gene lists read by software from the paper's tables and supplementary files (Rummagene). Names were converted to human gene symbols, whatever the organism studied; row order is not kept.

Column: Table1.docx-0-Supplementary_Table_1_List_of_66_thyroid-related_genes_in_NGS_testing
Genes (7): AKT1, DICER1, FGFR3, KLK1, NF2, PTH, TP53

Column: Table1.docx-0-Supplementary_Table_1_List_of_66_thyroid-related_genes_in_NGS_testing_1
Genes (7): ALK, EGFR, FGFR4, KMT2C, NOTCH1, RB1, TRIM61

Column: Table1.docx-0-Supplementary_Table_1_List_of_66_thyroid-related_genes_in_NGS_testing_2
Genes (7): APC, EIF1AX, FLT3, KMT2D, NRAS, RBM10, TSC2

Column: Table1.docx-0-Supplementary_Table_1_List_of_66_thyroid-related_genes_in_NGS_testing_3
Genes (7): ATM, EP300, GLIS3, KRAS, NTRK1, RET, TSHR

Column: Table1.docx-0-Supplementary_Table_1_List_of_66_thyroid-related_genes_in_NGS_testing_4
Genes (7): BANP, ERBB4, GNAQ, LRP1B, NTRK3, ROS1, VHL

Column: Table1.docx-0-Supplementary_Table_1_List_of_66_thyroid-related_genes_in_NGS_testing_5
Genes (7): BRAF, EZH1, GNAS, MEN1, PIK3CA, SMAD4, ZNF148

Column: Table1.docx-0-Supplementary_Table_1_List_of_66_thyroid-related_genes_in_NGS_testing_6
Genes (6): CDK12, FAM193A, HRAS, MET, PLEKHS1, SPOP

Column: Table1.docx-0-Supplementary_Table_1_List_of_66_thyroid-related_genes_in_NGS_testing_7
Genes (6): CDKN2A, FARSB, IDH1, MTOR, POR, STK11

Column: Table1.docx-0-Supplementary_Table_1_List_of_66_thyroid-related_genes_in_NGS_testing_8
Genes (5): CHEK2, FGFR1, IDH2, NCOR2, PPARG

Column: Table1.docx-0-Supplementary_Table_1_List_of_66_thyroid-related_genes_in_NGS_testing_9
Genes (6): CTNNB1, FGFR2, KIT, NF1, PTEN, TERT
